Paper: PMC11017567 (part 2 of 3)
Source: Rummagene, which extracts columns of genes from supplementary tables. Genes are given as human symbols even where the study used another organism, and not in the table's order.

Column: 13293_2024_607_MOESM4_ESM.xlsx-GBM-gene
Genes (1467): AARSD1, ABCA1, ABCB7, ABCC12, ABCC8, ACAP3, ACAT2, ACKR1, ACOT6, ACOT7, ACOT9, ACRV1, ACSF2, ACSL3, ACSM5, ACSS3, ACTA1, ACTL6B, ACTL8, ACTR1A, ACVR2A, ADAD2, ADAM12, ADAM9, ADAMTS20, ADAMTS8, ADAP1, ADCK1, ADCY5, ADGRL2, ADM, ADRA1B, ADRA2C, ADSS1, AEBP2, AFAP1L2, AFF3, AGAP2, AGAP3, AGPAT4, AIFM2, AIM2, AJAP1, AK9, AKAP5, AKT3, ALCAM, ALK, ALOX12B, ALOXE3, AMER3, AMH, AMOTL2, AMPH, ANG, ANGPT4, ANKLE1, ANKRD13B, ANKRD23, ANKRD30BL, ANKRD34A, ANKRD34C, ANKRD6, ANKS1B, ANO5, ANO6, ANTKMT, ANXA1, ANXA2, AP3B1, AP3B2, APBA1, APBB1, APOD, ARHGAP29, ARHGAP33, ARHGDIG, ARHGEF17, ARHGEF2, ARHGEF9, ARK2C, ARL15, ARMC5, ARPP21, ARSI, ARSJ, ARSK, ASB2, ASB4, ASH2L, ASIC3, ASPRV1, ASRGL1, ASXL3, ATAT1, ATCAY, ATG4B, ATL1, ATL3, ATOH7, ATP10B, ATP13A3, ATP13A5, ATP1A3, ATP2B3, ATP2C2, ATP6AP2, ATP6V1E2, ATP6V1G2, ATP8A1, B3GNT5, B4GALNT1, BAAT, BACH1, BAIAP2L2, BASP1, BBLN, BCAM, BCAR1, BCAS4, BCAT1, BCL10, BCL11A, BCL11B, BCL2L12, BCL3, BCL7A, BCL9L, BEST1, BHLHE22, BHLHE40, BICDL1, BLK, BOK, BPI, BRICD5, BRME1, BRSK1, BRSK2, BSN, C11orf52, C12orf42, C14orf93, C19orf73, C1QL1, C1QL2, C1QTNF1, C1QTNF3, C1QTNF4, C1QTNF8, C1R, C1RL, C1S, C1orf105, C1orf54, C2CD2L, C2CD4C, C2CD4D, C2orf68, C6orf136, C6orf15, C6orf163, CA10, CA12, CA4, CA5A, CABLES1, CABP1, CACNA1A, CACNA1E, CACNA1G, CACNA1I, CACNA2D3, CACNG2, CADM3, CALCOCO1, CALM3, CALR, CALU, CALY, CAMK2D, CAMKK1, CAMKK2, CAMKV, CAMSAP3, CANT1, CANX, CAPN10, CARD10, CARMIL1, CARMIL2, CASP7, CASP8, CASP9, CASQ2, CAST, CATSPERB, CAV1, CAVIN1, CAVIN4, CBFA2T3, CBLN1, CBLN2, CBS, CBX1, CBX2, CCDC120, CCDC78, CCDC85A, CCK, CCL19, CCM2L, CCND1, CCNG2, CCSAP, CCT3, CD160, CD200, CD300LG, CD38, CD63, CDC7, CDC73, CDH13, CDH18, CDH2, CDH22, CDH3, CDH7, CDH8, CDHR1, CDHR2, CDK14, CDK5R1, CDKN1C, CDKN2D, CELF3, CELF4, CELF5, CELF6, CELSR3, CEP112, CEP85, CERT1, CHD3, CHD5, CHD7, CHGA, CHI3L1, CHPF2, CHRDL1, CHRM1, CHRNA4, CHRNA9, CHST2, CHST7, CILK1, CIT, CITED1, CKMT1A, CKMT1B, CLASP2, CLDN12, CLDN20, CLDN6, CLDN9, CLEC2L, CLEC4F, CLEC5A, CLGN, CLIC1, CLIC5, CLIP3, CLSTN2, CLTC, CLVS2, CMYA5, CNIH2, CNKSR1, CNRIP1, CNTN1, CNTN3, CNTNAP5, COG5, COL26A1, COL4A3, COL8A1, COPB2, COPS2, CORO7, CPLX1, CPLX2, CPZ, CRABP1, CRHR1, CRIM1, CRMP1, CROT, CRTAP, CRYAB, CRYBA2, CSDC2, CSGALNACT1, CSMD1, CSMD3, CSNK1A1, CSNK1E, CST9, CTIF, CTRL, CTSA, CTXN1, CUX2, CXCL14, CYB5B, CYP27C1, CYP4X1, CYREN, CYS1, DAAM2, DAB1, DACH2, DAPL1, DBF4B, DBN1, DBX2, DCAF4L1, DCX, DDIT4L, DDOST, DDX3X, DDX3Y, DEAF1, DET1, DGKE, DGKI, DHX32, DIPK1A, DIPK2A, DIRAS3, DLC1, DLD, DLG4, DLGAP3, DLK2, DLL1, DLL3, DLX5, DLX6, DNAH10, DNAH2, DNAI2, DNAJB5, DNAJC10, DNAJC3, DNAJC5G, DNASE1L2, DNASE2, DNM1, DNM3, DOC2A, DOCK7, DOK6, DPF1, DPP10, DPP4, DPY19L1, DPY19L3, DPYD, DPYSL4, DSCAML1, DSG2, DTNB, DTX4, DUSP26, DUSP28, DUSP4, DUSP8, DUSP9, DYNC1I1, DYNLT3, DYRK1B, E2F2, EBF3, ECEL1, EDAR, EDEM3, EFCAB5, EFEMP1, EFEMP2, EFNA3, EFNB2, EGFL7, EGFL8, EHD1, EHD2, EHD3, EID2B, EIF1AX, EIF1AY, EIF2S3, ELAVL2, ELAVL4, ELFN2, ELK3, ELMO1, ELOVL2, ELOVL4, EMP1, EMP3, EMX1, EN2, ENC1, ENHO, EPAS1, EPHA10, EPHA2, EPHB1, EPHB4, EPHB6, EPM2A, EPOP, EPS8L1, ERBB2, ERI1, ERO1A, ERRFI1, ETF1, ETV5, ETV6, EVA1C, EVL, EYA1, EYA2, FA2H, FABP6, FADS2, FAM110A, FAM114A1, FAM117B, FAM133A, FAM162A, FAM171A2, FAM20C, FAM222A, FAM228A, FAM89B, FARP2, FAXC, FBLL1, FBXL15, FBXL16, FBXL6, FCER2, FCGR2B, FCHO1, FCHSD2, FDFT1, FEM1C, FERMT1, FEV, FGD3, FGF13, FGF17, FGF2, FGF9, FGFR4, FGFRL1, FHOD3, FIG4, FIMP1, FKBP10, FKBP9, FLRT1, FNDC3A, FNDC3B, FNDC7, FNDC9, FOXD1, FOXD4L6, FPGT, FRAT1, FRS3, FSD1, FUT1, FXR2, FXYD2, FXYD6, FXYD7, FZD1, FZD7, GABRA3, GABRB2, GABRB3, GABRD, GABRG1, GABRQ, GAD1, GADD45A, GADD45G, GALM, GALNT11, GALNT14, GALNT4, GALNT7, GAPDH, GBA3, GBP7, GDAP1L1, GDF10, GDF15, GDI1, GFM1, GFOD1, GFRA1, GFRA2, GIPR, GLB1, GLCCI1, GLMP, GLRA3, GLT1D1, GLUL, GNG13, GNG3, GNG4, GNG5, GOLGA5, GOLPH3, GOPC, GPAM, GPC2, GPC4, GPI, GPR137C, GPR153, GPR17, GPR179, GPR21, GPR45, GPR61, GPR63, GPR83, GPR85, GPR88, GPRIN1, GPS1, GPSM1, GPX8, GRB10, GREM2, GRIK2, GRIN1, GRK3, GRM1, GRM2, GSDMC, GSTA4, GSX1, GTPBP10, GUCY1A1, GUCY1B1, GYS1, H3-5, HABP2, HAND2, HBQ1, HCN3, HDAC2, HDAC4, HDIP1, HEBP1, HECW1, HES4, HES5, HES6, HES7, HEXB, HFE, HGFAC, HINT3, HMGA2, HMX1, HNRNPL, HOXC10, HOXC11, HOXC13, HOXC6, HOXC8, HOXC9, HOXD1, HPCAL4, HR, HRH1, HRH3, HS2ST1, HS3ST3B1, HSD11B1L, HSD3B7, HSDL1, HSF2, HSFY2, HSP90B1, HSPA12A, HSPA5, HSPB3, HYAL1, IARS2, IBSP, IGF2BP2, IGFBP2, IGFBPL1, IGSF21, IGSF9, IKBIP, IL13RA1, IL1RAPL1, ILKAP, INA, INAVA, ING5, INPP1, INSIG2, INSM1, INSM2, IQGAP1, IQSEC3, IRAK2, IRS2, IRX2, ISL2, ISM1, ITCH, ITGA3, ITGAV, ITM2A, ITPR2, ITPRID2, JAKMIP1, JAM2, JPH3, JPH4, KANK3, KATNB1, KCNA5, KCNB1, KCNB2, KCNH3, KCNH8, KCNIP2, KCNIP3, KCNJ12, KCNJ3, KCNJ9, KCNK10, KCNK12, KCNK16, KCNK2, KCNK3, KCNK9, KCNT1, KCTD12, KCTD13, KCTD15, KCTD16, KCTD4, KDELR1, KDELR3, KDM1A, KDM5D, KDM6A, KDSR, KHDC3L, KHDRBS2, KIAA0513, KIAA1549, KIAA1755, KIF16B, KIF18B, KIF21B, KIF22, KIF25, KIF26A, KIF3A, KIF3C, KIF5C, KIT, KLC2, KLF6, KLHDC3, KLHL1, KLHL35, KLRC2, KLRC3, KLRC4, KLRK1, KNCN, KRT5, KRT7, KRT83, KRTAP5-1, KSR2, KY, L1CAM, LAMB2, LANCL1, LANCL3, LAPTM4B, LARGE1, LATS2, LBR, LDHA, LGALS3, LGI3, LHFPL5, LHX4, LIF, LIMD2, LIMS2, LINGO1, LMAN1, LMBR1, LMO2, LMO7, LOC728743, LOXHD1, LPAR4, LPCAT3, LPP, LRFN2, LRIT2, LRP1, LRRC1, LRRC10B, LRRC24, LRRC26, LRRC4, LRRC52, LRRC8B, LRRC8E, LRRTM1, LRRTM4, LRTM2, LSR, LTA4H, LY6H, M6PR, MAF1, MAGEH1, MAGT1, MAMLD1, MANBA, MAP3K10, MAP3K4, MAPK10, MAPK6, MAPK8, MAPK8IP2, MAPK8IP3, MAPRE3, MARCHF1, MARCKS, MARCKSL1, MAST1, MATCAP1, MAZ, MBD2, MCF2, MCF2L, MCF2L2, MCFD2, MCHR2, MCMDC2, MCUB, MDGA2, MEGF11, MESD, MESP2, MEX3A, MEX3B, MFAP1, MFNG, MFRP, MICAL1, MICAL3, MICU3, MIIP, MIMS1, MIPEP, MKRN3, MLIP, MLLT11, MLLT6, MLYCD, MMP14, MMP15, MMS22L, MNMIP1, MNX1, MON1A, MRC2, MREG, MRM2, MRPL28, MSMP, MSN, MST1R, MTMR11, MTMR9, MTSS1, MVD, MXD4, MYADML2, MYB, MYBPHL, MYCL, MYCN, MYLK3, MYO1E, MYO7B, MYOF, MYOT, MYT1, MYT1L, NAMPT, NAP1L5, NAT16, NAV1, NCMAP, NCS1, NCSTN, NDN, NECAB2, NECTIN1, NEK6, NETO1, NEU1, NEU4, NEURL4, NEUROD2, NEUROD6, NEUROG2, NGB, NGEF, NKAIN1, NKAIN4, NKD1, NKD2, NKX2-1, NLGN2, NLGN4Y, NMD3, NMNAT2, NOG, NOL12, NOX3, NPAS4, NPHP4, NPM2, NPPA, NPY, NPY1R, NR0B1, NR4A1, NR4A2, NRBF2, NRGN, NRP1, NRP2, NRXN2, NSG1, NSG2, NSMF, NT5C1A, NT5E, NTMT2, NTN4, NUCB1, NUDT11, NUDT19, NUTM2D, NXN, NYAP2, OLFM1, OPCML, OR4N2, OR7C2, ORC6, OSBPL3, OTOP2, OXA1L, OXTR, P2RX1, P2RX5, P2RX7, P3H2, P4HA1, P4HB, PAFAH1B3, PAK2, PAK3, PAK5, PALM, PATE2, PC, PCDH11X, PCDH11Y, PCDH15, PCDH20, PCDHA2, PCDHA3, PCDHB3, PCDHGB1, PCGF2, PCSK1N, PCSK2, PCSK5, PCYT1A, PDE1A, PDE1B, PDE2A, PDE4B, PDIA3, PDIA4, PDIA6, PDK1, PDPN, PDXP, PDZD4, PDZD7, PDZRN4, PEA15, PGA3, PGA5, PGBD3, PGCKA1, PGK1, PGP, PHACTR1, PHACTR3, PHKA1, PHYH, PHYHIP, PID1, PIF1, PIK3R3, PJA1, PJA2, PKDCC, PKIA, PKM, PKMYT1, PKP1, PLA1A, PLA2G5, PLA2G6, PLA2G7, PLAC8L1, PLCB1, PLCB4, PLCH2, PLCXD2, PLCXD3, PLEKHA4, PLEKHG3, PLGLB2, PLIN3, PLIN5, PLOD2, PLOD3, PLPP3, PLPPR1, PLPPR3, PLS3, PLXNB1, PNCK, PNLDC1, PNMA3, PNMA5, PNMA6A, PNMT, PODN, PODNL1, POFUT1, POLR1F, POPDC1, POPDC3, PPFIA2, PPIAL4D, PPM1E, PPP1CB, PPP1R1A, PPP1R3B, PPP1R3C, PPP1R3D, PPP2R2C, PPP2R3B, PRAMEF11, PRAMEF4, PRDM11, PRDX6, PRKCE, PRKCG, PRKCZ, PRKX, PRLHR, PRR3, PRRT1, PRRT2, PRSS12, PRY2, PSD, PSME3IP1, PSPC1, PTGES2, PTH2R, PTN, PTP4A2, PTPN9, PTPRS, PTPRT, PTX3, PUDP, PUF60, PYGL, RAB13, RAB21, RAB22A, RAB26, RAB27A, RAB29, RAB33A, RAB34, RAB3A, RAB3B, RAB3C, RAB3D, RAB3GAP2, RAB9B, RAC3, RAG1, RAI2, RALGPS1, RALYL, RAMP2, RANGAP1, RAPGEF4, RASGEF1B, RASGEF1C, RASIP1, RASL10A, RASL11B, RASSF8, RBFOX1, RBM14, RBM4, RBM47, RBP3, RBP5, RCAN1, RCAN3, RCOR2, RDH10, RECQL, RELL2, RELN, REPS2, RFFL, RFLNA, RFPL1, RFPL2, RGS9, RHBDL3, RHO, RHOD, RIMBP2, RIMS1, RIMS2, RIMS3, RIN1, RIPPLY2, RIT2, RNF122, RNF144A, RNF146, RNF187, ROGDI, ROPN1, ROR1, RPRM, RPS4Y1, RPS6KA3, RPS6KA6, RPS6KL1, RPUSD1, RRBP1, RRM2, RS1, RTKN2, RTN2, RTN4R, RTN4RL2, RTP5, RUNDC3A, RUSC2, RXRB, RXRG, RYR2, RYR3, SACK1G, SAPCD2, SATB1, SBK1, SCAMP5, SCEL, SCGB1A1, SCN2A, SCN3B, SCNN1B, SCNN1G, SCRT1, SCRT2, SDR16C5, SDR42E1, SEC11A, SEC24A, SEC24B, SEC61A2, SEL1L, SEL1L3, SEMA6B, SEPTIN3, SEPTIN5, SEPTIN7, SF1, SFPQ, SFTPC, SGMS2, SGSM1, SGSM3, SH2D3C, SH2D4A, SH2D4B, SH3BGRL2, SH3BP4, SH3BP5L, SH3GL2, SH3GL3, SHANK1, SHANK2, SHANK3, SHD, SHISA7, SHISAL1, SHROOM3, SIDT1, SLC12A8, SLC14A1, SLC16A1, SLC16A14, SLC16A6, SLC16A8, SLC17A3, SLC17A6, SLC1A6, SLC1A7, SLC22A17, SLC22A3, SLC25A10, SLC25A22, SLC25A24, SLC25A27, SLC2A1, SLC2A10, SLC30A5, SLC32A1, SLC33A2, SLC35D1, SLC35F5, SLC38A8, SLC39A1, SLC39A14, SLC44A5, SLC45A2, SLC4A4, SLC52A3, SLC66A1, SLC6A12, SLC6A13, SLC6A7, SLC7A3, SLC8A2, SLC8A3, SLC9A5, SLCO5A1, SLITRK1, SLITRK2, SLITRK4, SMIM15, SMIM3, SMOC1, SMPD3, SMS, SNAP91, SNCG, SNORC, SNX22, SNX32, SNX33, SOCS3, SOHLH1, SOX1, SOX11, SOX17, SOX18, SOX4, SOX7, SOX8, SPAG4, SPATA3, SPATA31C1, SPATS2L, SPHKAP, SPRED1, SPRN, SPRY1, SPRY2, SPRY3, SPSB3, SPTBN2, SRCIN1, SRPX, SRPX2, SRRM3, SRRM4, SRSF12, SRSF2, SSR3, SSTR1, SSTR2, SSTR5, ST18, ST8SIA3, STAC, STARD10, STAT5A, STK25, STK32C, STMN1, STMN2, STMN4, STRADA, STRIP1, STUM, STX1A, STX1B, STXBP1, STXBP5, STYK1, SUCLG2, SULT1A3, SVOP, SWAP70, SYAP1, SYN2, SYNDIG1, SYNGR3, SYNPO2L, SYP, SYT13, SYT15, SYT16, SYT2, SYT5, SYT7, SZT2, TAC3, TAF1C, TAFA2, TAFA5, TAGLN3, TAMALIN, TANK, TAPT1, TBC1D32, TBC1D7, TBL1Y, TBL2, TBP, TBPL1, TBX5, TCAF2, TCAP, TCEA3, TCERG1L, TCF25, TCTN2, TCTN3, TDRD9, TEAD3, TEDC1, TEDC2, TEX14, TEX26, TFAP2A, TFCP2L1, TFRC, TGFB2, THRA, TIMP1, TINCR, TIPARP, TKTL2, TLCD3B, TLK1, TLX1, TMBIM1, TMBIM6, TMCC2, TMCO4, TMED10, TMED7, TMED9, TMEFF1, TMEFF2, TMEM100, TMEM121B, TMEM132B, TMEM132C, TMEM151A, TMEM151B, TMEM167B, TMEM168, TMEM169, TMEM170B, TMEM196, TMEM31, TMEM35A, TMEM39B, TMEM63C, TMEM88, TMOD3, TMPRSS9, TMSB4Y, TMT1B, TNC, TNFRSF13C, TNFRSF1A, TNK2, TNNT1, TNPO1, TOM1L1, TOX3, TP73, TPCN2, TPI1, TRAF6, TRIM17, TRIM46, TRIM67, TRIP6, TRO, TRPM3, TSHR, TSPAN18, TSPYL2, TSPYL4, TTC24, TTC39A, TTC9B, TTLL2, TUB, TUBA3D, TUBA8, TVP23B, TWSG1, UBALD1, UBE2QL1, UBE2T, UBXN1, UCP3, UGP2, UGT2A3, UGT8, UNC5A, UNKL, UPK2, UPRT, USH1C, USHBP1, USP22, USP43, USP6NL, USP9Y, UTS2R, UTY, VAMP2, VAV3, VAX2, VDAC1, VEPH1, VIM, VIP, VIPR1, VIPR2, VN1R2, VPS26B, VSTM2B, VSTM2L, VSTM5, VWA5B2, WASF1, WDR27, WDR41, WDR97, WNK2, WNT10B, WNT7B, WRAP73, WSCD2, WWP2, XKR8, XYLT2, YAP1, YBX2, YJEFN3, YPEL1, YPEL3, YPEL4, ZBTB12, ZBTB18, ZBTB49, ZC3H12B, ZC4H2, ZCCHC14, ZDHHC22, ZFAND2B, ZFP36L2, ZFP69B, ZFTA, ZFX, ZFY, ZNF12, ZNF160, ZNF213, ZNF217, ZNF248, ZNF34, ZNF341, ZNF385B, ZNF394, ZNF436, ZNF442, ZNF470, ZNF488, ZNF513, ZNF564, ZNF600, ZNF74, ZNF76, ZNF790, ZNF800, ZNF804A, ZNF816, ZNF821, ZNRF1, ZSCAN1

Column: 13293_2024_607_MOESM4_ESM.xlsx-KICH-gene
Genes (54): AARSD1, BBS5, C6orf62, CACNB1, CCKAR, CDC25B, CDK5RAP3, CEP95, CNTROB, CRMP1, DDX3Y, DRAXIN, EIF1, EIF1AY, EIF5, ELMOD3, EZH1, FLOT1, FRMPD4, GRIN3A, IQGAP2, KANK1, KCNK3, KDM5D, KIAA1549L, LETM2, MAPT, METAP1D, NLGN4Y, PCDH11Y, PUDP, RAD51C, RECQL5, RHBDL2, RPF2, RPS4Y1, SLC26A4, SLC31A1, SLITRK6, SMOX, SNX30, STARD3, SYNDIG1L, TBL1Y, TESC, TG, TMSB4Y, TRIM39, UQCC2, USP9Y, UTY, XRRA1, ZFY, ZNF835

Column: 13293_2024_607_MOESM4_ESM.xlsx-LAML-gene
Genes (2039): A1BG, A2M, ABCB10, ABCC1, ABCC2, ABCC6, ABCD1, ABCD3, ABCD4, ABCF1, ABI2, ACAD10, ACAD11, ACAT1, ACAT2, ACER3, ACIN1, ACKR1, ACO2, ACOT1, ACOT2, ACOX2, ACSL4, ACSL5, ACSM1, ACTR2, ACTR3, ADA, ADAM17, ADAM32, ADAMTS1, ADAMTS13, ADAMTS9, ADAMTSL4, ADAR, ADCY3, ADD2, ADGRE1, ADGRE2, ADGRG6, ADGRL2, ADH1B, ADIPOR2, ADNP2, ADRB2, AEBP1, AFG3L2, AGAP4, AGAP5, AGAP6, AGMAT, AGRN, AHCYL1, AIF1L, AIFM1, AKAP17A, AKAP7, AKR1B1, AKT3, ALAD, ALDH2, ALDH3A2, ALG13, ALPL, AMMECR1, AMN, AMPD2, AMT, ANGPTL1, ANK1, ANK2, ANK3, ANKRD16, ANKRD23, ANKRD26, ANKRD28, ANKRD55, ANKS3, ANLN, ANOS1, ANP32B, ANP32E, ANXA1, ANXA2R, AOPEP, AP4M1, APOBEC3B, APOBEC3C, APOC1, APOE, APOL4, APPL2, AQP11, AQP3, AQR, ARAP3, ARCN1, AREG, AREL1, ARF5, ARGLU1, ARHGAP19, ARHGAP22, ARHGAP24, ARHGAP25, ARHGDIB, ARHGEF10L, ARHGEF12, ARHGEF33, ARID5A, ARL17A, ARL2, ARL3, ARL4C, ARL8B, ARMC7, ARMC9, ARPC5, ARRDC1, ARSD, ARVCF, ASAP1, ASB14, ASCC3, ASF1B, ASH2L, ASNS, ASPM, ATAD2, ATG101, ATG16L2, ATG3, ATG4A, ATIC, ATL3, ATN1, ATOH8, ATOX1, ATP10A, ATP11B, ATP1A1, ATP1B1, ATP2B1, ATP5F1A, ATP5F1B, ATP6V1C1, ATP8B4, ATPAF1, AUNIP, AURKA, AURKB, AUTS2, AZIN1, B3GNT2, B9D1, BAG3, BAG4, BAHCC1, BAIAP2, BARD1, BBS1, BBS9, BCOR, BEND6, BEST2, BHLHE22, BIK, BIRC5, BLM, BLVRA, BMAL1, BMF, BMP1, BMP2, BMP8B, BNIP2, BNIP3, BNIPL, BOLA3, BPI, BRCA2, BRD3OS, BRICD5, BROX, BST2, BTBD1, BTN2A1, BUB1, BUB1B, BUB3, BUD13, C16orf86, C19orf12, C19orf44, C1QTNF3, C1orf116, C1orf216, C20orf96, C3AR1, C3orf18, C5orf22, C8orf33, C8orf48, C9orf40, CA1, CA4, CACFD1, CACNA2D3, CACNB4, CADM4, CALCOCO1, CALM3, CALN1, CAMK2D, CAMP, CAPN10, CAPNS2, CAPRIN1, CAPS, CAPZA1, CARMIL2, CAV2, CBFA2T2, CBY1, CCDC106, CCDC107, CCDC146, CCDC150, CCDC152, CCDC167, CCDC191, CCDC24, CCDC30, CCDC40, CCL1, CCL22, CCM2, CCN2, CCNA1, CCNA2, CCNB1, CCNB2, CCNE1, CCNE2, CCNF, CCNG1, CCNK, CCNL2, CCR2, CCR6, CCT7, CCT8, CD163, CD177, CD1D, CD244, CD2AP, CD2BP2, CD300C, CD47, CD55, CD9, CD93, CD99, CDC123, CDC14C, CDC20, CDC25A, CDC25C, CDC27, CDC42BPA, CDC42BPB, CDC42EP1, CDC42EP3, CDC45, CDC5L, CDC6, CDCA2, CDCA4, CDCA5, CDCA7, CDCA8, CDH24, CDH6, CDHR1, CDK1, CDK8, CDKN1C, CDKN3, CDT1, CEACAM19, CEACAM21, CEACAM6, CEACAM8, CEBPD, CEMP1, CENPA, CENPE, CENPF, CENPH, CENPL, CENPM, CENPN, CENPO, CENPW, CEP152, CEP19, CEP55, CEP89, CERS4, CERS5, CETP, CFAP126, CFAP251, CFAP36, CFAP47, CFAP58, CFAP73, CFD, CFI, CGNL1, CHAC2, CHAF1A, CHAF1B, CHEK1, CHEK2, CHIC2, CHMP4C, CHMP7, CHN2, CHPF2, CHRNA6, CHRNB1, CHSY1, CIP2A, CIRBP, CISH, CIT, CKAP2, CKAP2L, CKAP5, CKS1B, CLBA1, CLCC1, CLCN3, CLDN12, CLEC1B, CLEC2B, CLEC9A, CLGN, CLHC1, CLIC6, CLMN, CLPB, CLSPN, CLSTN2, CLSTN3, CLTC, CLU, CMPK1, CMTM4, CMTM5, CNIH3, CNKSR3, CNNM4, CNOT9, CNR2, CNTN1, COA5, COA7, COG4, COL19A1, COL2A1, COL4A5, COMT, COP1, COPA, COPS2, COPS3, COQ10A, COQ4, CORO2B, CORT, COX19, CPA3, CPD, CPM, CPNE4, CPOX, CPQ, CPS1, CRELD1, CRTC3, CS, CSAD, CSDE1, CSE1L, CSNK2A1, CSNK2A3, CSRNP2, CSTF2, CTC1, CTNNAL1, CTNNBL1, CTNND1, CTPS1, CTSC, CTTN, CTTNBP2, CUBN, CUL2, CUL3, CUX1, CWF19L1, CXCL12, CXCR1, CXorf38, CYB561D1, CYB5D2, CYP19A1, CYP2J2, CYP2R1, CYP4F11, CYP51A1, CYP8B1, CYRIA, CYRIB, CYSLTR2, CYTH2, CYTH3, CYYR1, DAP3, DAPK2, DARS2, DCAF8, DCANP1, DCLRE1A, DCLRE1B, DCPS, DCUN1D2, DCUN1D3, DDAH2, DDB1, DDX17, DDX39A, DDX3X, DDX3Y, DDX60, DDX60L, DECR1, DEFA1B, DEFA4, DEK, DEMA1, DENND11, DENND2C, DEPDC1, DEPDC1B, DGAT2, DGKQ, DHRS1, DHRS11, DHRS3, DHRSX, DHX9, DIAPH3, DIP2A, DIPK2A, DIRAS3, DKC1, DLAT, DLG4, DLG5, DLGAP4, DLGAP5, DLX4, DMTF1, DMXL2, DNAAF19, DNAAF4, DNAAF8, DNAH11, DNAH6, DNAJC12, DNAJC8, DNAJC9, DNAL1, DNASE1, DND1, DNM1, DNMT1, DOC2A, DOCK10, DOCK3, DOK7, DONSON, DPF3, DPH7, DPYSL3, DR1, DRC2, DRC3, DRC4, DRG1, DSC2, DSCC1, DSE, DST, DTL, DTX2, DUSP18, DUSP22, DYM, DYNC1I1, DYNC2I1, DYNLL1, DYNLT5, DYRK1B, E2F2, EBF4, ECI2, ECT2, EDNRB, EED, EEF1G, EEF2K, EEIG2, EEPD1, EFCAB6, EFHC1, EFNA4, EFR3A, EFTUD2, EGLN1, EI24, EID1, EIF1AY, EIF1B, EIF2S1, EIF3D, EIF3L, EIF4B, EIF5A2, EIPR1, ELF2, ELOVL5, ELOVL6, ELOVL7, ELP3, ELP4, EMC2, EML1, ENC1, ENDOD1, ENKD1, ENTREP1, EPB41L2, EPM2AIP1, EPN2, EPOR, EPRS1, EPS8, ERGIC1, ERMAP, ERO1B, ESAM, ESCO2, ESPL1, ESR1, EVA1B, EXD3, EXO1, EXPH5, EZR, F13A1, F3, F5, F8, FABP5, FAF1, FAF2, FAIM, FAM124A, FAM131A, FAM156A, FAM167A, FAM178B, FAM186A, FAM193B, FAM47E, FANCA, FANCD2, FANCE, FANCI, FANK1, FARP1, FAT4, FBRSL1, FBXO10, FBXO42, FBXO43, FBXO5, FBXO7, FCAMR, FECH, FEM1B, FEN1, FGD5, FGFRL1, FGR, FH, FHDC1, FHL2, FLNB, FLOT1, FMO5, FN3K, FNBP1, FNBP4, FNDC3A, FNDC3B, FOXC1, FOXM1, FOXN3, FOXO1, FRMD4A, FRRS1, FSCN3, FSTL3, FTO, FUT2, FXYD6, FZD5, FZD6, GAB2, GAL, GAL3ST4, GALC, GALNS, GALNT2, GARIN5A, GART, GBA1, GCH1, GCHFR, GCNT1, GDAP1L1, GDF1, GDPD2, GEMIN8, GFAP, GFM1, GGA2, GGT1, GGT5, GHITM, GIGYF1, GINS1, GINS2, GINS3, GINS4, GJA5, GLDN, GLIS2, GLP1R, GLRX3, GLYATL1, GMEB1, GMNN, GMPR, GMPS, GNA15, GNAI1, GNB1, GNB1L, GNG10, GNG11, GNG12, GNL2, GNPDA1, GOLGA8A, GOLGA8B, GORAB, GP6, GPC2, GPC6, GPD2, GPNMB, GPR12, GPR142, GPR146, GPR153, GPR157, GPR160, GPR162, GPR174, GPR61, GPRIN1, GPSM1, GPX7, GRB10, GRHL1, GRPEL1, GSDMB, GSN, GSR, GSTM3, GSTT1, GTF2B, GTF2H3, GTPBP4, GTSE1, GUCD1, GUCY2C, GYG1, GYPE, H2AC25, H2AJ, H2AZ1, H2BC26, H2BC9, H3C6, HADH, HADHA, HARBI1, HAT1, HAUS2, HAUS4, HAUS8, HBS1L, HCAR2, HCK, HDAC1, HDAC9, HDDC2, HEATR1, HEMK1, HERC5, HEXB, HEXD, HIGD1A, HILPDA, HINT1, HIRIP3, HIVEP2, HJURP, HK3, HLA-DPA1, HLA-DQB1, HLA-DRA, HLA-DRB1, HLA-DRB5, HLTF, HMBS, HMGA1, HMGCS1, HMGXB4, HMMR, HNF1A, HNRNPF, HNRNPUL1, HNRNPUL2, HOMER2, HOMER3, HOOK1, HOXB6, HPS3, HPSE, HRC, HRH1, HS3ST4, HSD11B1L, HSD17B1, HSH2D, HSPA12B, HSPA2, HTATIP2, HTR1F, HUS1, IARS1, IARS2, ICA1L, IDS, IDUA, IFNAR2, IFT140, IFT22, IFT27, IFT43, IFT81, IGFBP2, IGFBP7, IGHMBP2, IGSF8, IGSF9B, IKBKE, IKZF4, IL11RA, IL12A, IL12RB1, IL12RB2, IL17RE, IL18RAP, IL1RN, IL22RA2, IL31RA, IL3RA, IL6ST, IMMT, INCENP, ING4, INPP5D, INTS10, INTS15, IP6K2, IPCEF1, IPO5, IPO7, IQCK, IQCN, IQGAP3, IRF6, IRF8, IRX3, IRX5, ITGA11, ITGAE, ITGB6, ITGB8, ITPKC, ITPR2, ITPRIP, IZUMO4, JADE2, JAG1, JMJD7-PLA2G4B, JPH1, KARS1, KATNA1, KATNBL1, KATNIP, KAZALD1, KBTBD8, KCMF1, KCNA3, KCNE1, KCNH2, KCNH7, KCNIP2, KCNK17, KCNMB1, KDM5C, KDM5D, KDR, KHSRP, KIAA0753, KIAA0930, KIF11, KIF13B, KIF14, KIF15, KIF17, KIF18A, KIF18B, KIF20A, KIF20B, KIF23, KIF27, KIF2C, KIF3A, KIF4A, KIF4B, KIF5A, KIFC1, KIRREL3, KLF15, KLF6, KLHDC8A, KLHL11, KLHL13, KMT5A, KMT5C, KNL1, KNSTRN, KPNA2, KPNB1, KRABD2, KREMEN1, KRT17, KRT18, KRT8, KRTCAP3, LACTB2, LAMP5, LAPTM4A, LAPTM5, LCN2, LCNL1, LCP2, LDLRAP1, LEKR1, LENG8, LILRA2, LILRA6, LILRB4, LIN9, LIPH, LMBR1L, LMF1, LMLN, LMNB1, LMO3, LPCAT1, LPIN3, LRCH4, LRP1, LRP11, LRP6, LRPPRC, LRR1, LRRC18, LRRC19, LRRC23, LRRC25, LRRC26, LRRC36, LRRC37A, LRRC46, LRRC4B, LRRC56, LRRC58, LRRC7, LRRC8D, LRRK2, LRRTM2, LRTM2, LRTOMT, LSM14A, LTBP1, LTF, LUC7L, LUC7L3, LXN, LYN, LYPLA1, LYRM1, LYRM9, LYZ, LZTS1, MAD2L1, MAK, MALSU1, MAMDC2, MAN1B1, MAN1C1, MANBAL, MANSC1, MAOB, MAP1A, MAP3K1, MAP3K10, MAP6D1, MAPK11, MAPK14, MAPKAPK2, MAPKBP1, MAPT, MAS1, MATCAP2, MAVS, MBNL1, MBOAT7, MCM10, MCM2, MCM3, MCM4, MCM5, MCM6, MCM8, MCMBP, MCRIP1, MCTS1, MCU, MCUR1, MDFI, MDGA1, MDH1, MDM4, MDP1, ME2, MECOM, MECP2, MED22, MEF2C, MEGF6, MELK, METTL22, METTL9, MFN2, MFSD6L, MGAM, MICAL1, MICAL2, MICB, MICU1, MISP, MKI67, MLC1, MLF1, MLLT1, MLLT11, MLLT3, MLLT6, MLXIPL, MMP19, MMP2, MMP8, MMP9, MMRN1, MMS22L, MND1, MOCS1, MORN1, MORN3, MPC2, MPEG1, MPZL1, MREG, MRNIP, MRPL13, MRPL15, MRPL16, MRPL3, MRPL32, MRPL37, MRPL44, MRPS10, MRPS15, MRTO4, MS4A4A, MS4A6A, MSI2, MST1, MT1E, MTA2, MTCL3, MTCP1, MTDH, MTERF3, MTFP1, MTFR2, MTHFD1, MTHFD2, MTHFSD, MTIF3, MTMR11, MTMR12, MXI1, MYBL2, MYCN, MYCT1, MYEF2, MYL4, MYLK3, MYO10, MYO18A, MYO1A, MYO1B, MYO1H, MYO7A, MZF1, N4BP2L1, N4BP2L2, NAA50, NAALADL1, NAALADL2, NAB2, NANOS1, NANOS3, NAT14, NBAS, NBN, NCAPD2, NCAPD3, NCAPG, NCAPG2, NCAPH, NCBP1, NCF2, NCKAP1, NCR3, NDC1, NDC80, NDRG2, NDUFB9, NDUFS1, NDUFS2, NEDD4L, NEK10, NEK11, NEK2, NETO1, NEURL1B, NEURL3, NEXN, NFAT5, NFATC2IP, NFIA, NFIB, NFIX, NFKB1, NFYB, NHLRC3, NHLRC4, NHSL1, NHSL3, NICN1, NICOL1, NIPSNAP3A, NKAIN2, NKIRAS1, NKTR, NKX2-3, NLGN3, NLRP14, NLRP2, NLRP7, NMI, NMU, NMUR1, NNAT, NNT, NOL10, NOL3, NOL7, NOP14, NOXRED1, NPHP1, NPL, NPTX2, NR1H3, NRGN, NRIP2, NRP2, NRTN, NSMCE2, NSUN2, NT5DC3, NTN5, NTNG1, NTNG2, NUCLEOLIN, NUDT13, NUDT18, NUDT19, NUDT21, NUF2, NUGGC, NUMBL, NUP155, NUP160, NUP210, NUP58, NUP62CL, NUP93, NUP98, NUS1, NUSAP1, NUTM1, NXT2, OAS2, OAT, OAZ2, OBSCN, OBSL1, OCLN, OGA, OGFOD1, OGFOD2, OGFRL1, OLA1, OLFM1, OLFM2, OLFM4, OPTN, ORAI1, ORAI2, ORAI3, ORC1, ORC3, ORC6, ORM1, ORMDL3, OSBPL5, OSBPL6, OTOA, OTOF, OTULINL, OXA1L, OXCT2, OXER1, OXR1, P2RX6, P2RY13, P2RY4, P3H3, P4HTM, PABIR3, PABPC1, PABPC3, PABPC4, PABPN1, PADI2, PAG1, PAGR1, PAK1, PAK1IP1, PALM, PALM2AKAP2, PALM3, PAM, PANK2, PANX1, PARD3B, PARD6A, PARPBP, PARVA, PBXIP1, PCGF3, PCGF5, PCMT1, PCNA, PDE2A, PDE4A, PDE6B, PDE6G, PDE7A, PDE9A, PDHX, PDSS1, PEAR1, PECAM1, PECR, PENK, PER3, PEX11G, PEX19, PEX7, PFKFB2, PGAM4, PGC, PGF, PGLYRP1, PHACTR3, PHC1, PHETA1, PHF20, PHF21A, PHKG1, PHKG2, PHLPP1, PI4K2B, PIANP, PIF1, PIGB, PIGG, PIGR, PIGZ, PIH1D2, PIK3R6, PILRB, PIMREG, PINX1, PIP5K1B, PITPNC1, PJVK, PKD2, PKLR, PLBD1, PLCL2, PLEKHB2, PLEKHF2, PLEKHH2, PLK1, PLK4, PLPBP, PLPP3, PLPPR3, PLSCR4, PLVAP, PLXNA3, PLXNB1, PLXNB3, PMM1, PMS2, PNISR, PNO1, PNPLA1, PNPLA4, PNPO, POC1A, POFUT3, POLA1, POLA2, POLE2, POLG2, POLI, POLM, POLQ, POLR1E, POLR1F, POLR2J3, POLR2K, POLR3C, POMT1, POPDC1, POSTN, PPFIA4, PPIAL4D, PPIF, PPIL1, PPM1G, PPM1K, PPP1CC, PPP1R8, PPP2R1B, PPP2R2D, PPP3R1, PPT1, PRC1, PRDM5, PRDX4, PRELID3B, PRICKLE1, PRIM1, PRIMPOL, PRKACG, PRKAG2, PRKCB, PRKDC, PRKRIP1, PRKX, PRLR, PROC, PROCA1, PROM1, PROSER2, PRPF19, PRPF38A, PRPH, PRPS1, PRR11, PRSS27, PRXL2A, PSAT1, PSMC3, PSMD1, PSMD12, PSMD14, PSMD2, PSMD4, PSMD6, PSMF1, PSMG3, PTBP2, PTCD1, PTDSS1, PTGDS, PTGFR, PTGFRN, PTGS1, PTK2, PTK2B, PTK7, PTOV1, PTPA, PTPN11, PTPN14, PTPN4, PTPRB, PTPRCAP, PTPRR, PTPRS, PTTG1, PYROXD2, QPCT, QPRT, R3HDM2, RAB11FIP2, RAB27B, RAB28, RAB29, RAB2A, RAB31, RAB33A, RAB38, RAB3GAP1, RAB3IL1, RAB5B, RAB8A, RABEP2, RABL2A, RABL2B, RAC2, RACGAP1, RAD21, RAD23A, RAD23B, RAD51, RAD51AP1, RAD52, RAD54L, RALGDS, RALGPS2, RASGRF1, RASGRP3, RASSF7, RBBP7, RBFOX3, RBL1, RBM33, RBM47, RBM5, RBM6, RBMS2, RCAN1, RCN1, RCOR1, RDH13, RDH16, RECK, RECQL4, REEP1, RFC3, RFK, RFWD3, RGL1, RGS10, RGS3, RGS6, RHEX, RHOBTB2, RHOH, RHPN1, RIBC1, RIPK2, RIPOR3, RMND5A, RNASE1, RNASEH1, RNF125, RNF138, RNF146, RNF180, RNF182, RNF26, RNF32, RNF44, RNGTT, RNLS, RP9, RPA1, RPAIN, RPF1, RPGR, RPIA, RPL39L, RPL4, RPS4Y1, RRAGB, RRAGC, RRM1, RRM2, RSAD1, RSKR, RSPH3, RSRP1, RTCB, RTN4R, RTP4, RUFY2, RUFY3, RUMY1, RUMY2, RUMY4, RUNDC1, RUNX1, RXFP4, RYR2, S100A12, S100A16, S100A8, S100A9, SACK1D, SAE1, SAMD11, SAMD13, SAMD15, SAP130, SAXO2, SAXO4, SCARA3, SCARB2, SCD, SCPEP1, SCUBE3, SDC3, SDCCAG8, SDF2, SDHA, SDHB, SDHD, SEC22B, SEC23B, SEC31B, SEC63, SEH1L, SELENON, SELENOP, SEMA4C, SEMA5A, SENP1, SENP2, SEPTIN1, SEPTIN6, SERBP1, SERINC2, SERINC5, SERPINB2, SERPINB6, SERPINE1, SERPINE2, SERPINI1, SERTAD2, SERTM1, SETD3, SETD6, SF3A3, SF3B3, SFTPB, SFXN1, SGIP1, SGMS1, SGO1, SGO2, SH2B1, SH3GL2, SH3YL1, SHB, SHBG, SHCBP1, SHE, SHISA3, SHMT2, SHROOM4, SIAE, SIGLEC1, SIGLEC7, SIGLEC9, SIK3, SIRT3, SKA1, SKA3, SLA, SLA2, SLBP, SLC11A2, SLC12A8, SLC13A4, SLC17A5, SLC20A1, SLC22A3, SLC24A1, SLC24A3, SLC24A5, SLC25A14, SLC25A15, SLC25A20, SLC25A25, SLC25A28, SLC25A29, SLC25A32, SLC25A36, SLC25A37, SLC25A4, SLC25A5, SLC27A6, SLC2A14, SLC35D3, SLC35E2B, SLC35F1, SLC35G2, SLC38A12, SLC39A13, SLC41A1, SLC43A1, SLC44A1, SLC45A3, SLC47A1, SLC71A1, SLC71A2, SLC7A1, SLC7A6, SLC8A1, SLC9A2, SLC9A9, SLC9B1, SLC9B2, SLCO4A1, SLCO4C1, SLFN11, SLITRK5, SMAD3, SMC2, SMPD3, SMTN, SMUG1, SNAI3, SNAP25, SNCAIP, SNRNP35, SNRNP40, SNRNP70, SNRPA1, SNRPN, SNW1, SNX33, SNX7, SOD2, SOSTDC1, SOX10, SP100, SPA17, SPACA9, SPAG16, SPAG5, SPATA17, SPATA2L, SPATA33, SPATA6, SPC24, SPC25, SPDL1, SPDYE1, SPDYE5, SPDYE6, SPEG, SPIN2A, SPINT1, SPN, SPNS2, SPON2, SPRY1, SPTB, SPTLC3, SRD5A1, SRP68, SRPK2, SRRD, SRSF4, SRSF5, SRSF8, SSBP2, SSH1, SSRP1, ST14, ST3GAL2, ST6GAL2, ST6GALNAC3, ST6GALNAC5, ST7, ST8SIA5, STARD7, STARD8, STC1, STEEP1, STIL, STIP1, STK24, STK36, STK39, STOM, STON1, STON2, STOX2, STRADA, STX11, STX2, STX3, STXBP5L, SUCLA2, SUCLG1, SULT1C4, SULT4A1, SUMO3, SUOX, SUPT16H, SUSD1, SUSD3, SUV39H1, SVIL, SYCP3, SYDE2, SYT6, SYTL1, TACC1, TACC2, TACC3, TADA2B, TADA3, TAFA5, TAL1, TAP2, TARP, TARS1, TAS2R10, TAS2R4, TAS2R5, TBC1D1, TBC1D10C, TBC1D12, TBC1D16, TBC1D17, TBC1D2B, TBC1D3, TBC1D3B, TBC1D3H, TBCE, TBCK, TBPL1, TBX1, TBXAS1, TCEA1, TCEA2, TCEAL3, TCF19, TCP1, TCTN1, TDP1, TDRD7, TEAD1, TEC, TEKT2, TENT4B, TEPSIN, TESK1, TESK2, TEX2, TFAM, TFAP2E, TFDP1, TGIF1, TGS1, THBS4, THSD4, TICRR, TIFAB, TIMELESS, TIMP2, TIMP3, TIPIN, TK1, TLCD4, TLCD5, TLE6, TLN1, TLR8, TLR9, TMCC1, TMED10, TMED4, TMEM106A, TMEM106C, TMEM108, TMEM109, TMEM134, TMEM150A, TMEM169, TMEM178A, TMEM183A, TMEM234, TMEM253, TMEM254, TMEM38B, TMEM42, TMEM53, TMEM54, TMEM80, TMEM8B, TMEM94, TMEM97, TMOD1, TMOD4, TMPRSS11D, TMPRSS13, TMPRSS5, TMSB15A, TMSB4Y, TMTC2, TNFRSF11B, TNFRSF18, TNFRSF4, TNFRSF9, TNK2, TNNI2, TNRC18, TNRC6A, TONSL, TOP1, TOP2A, TOPBP1, TPGS2, TPM3, TPM4, TPPP, TPSB2, TPX2, TRA2A, TRAF3IP2, TRAF4, TRANK1, TRAP1, TRAPPC6A, TRIM14, TRIM16, TRIM2, TRIM29, TRIM46, TRIM52, TRIM65, TRIP13, TRIP6, TRMT10B, TRNT1, TROAP, TSNAX, TSPAN10, TSPAN3, TSPAN31, TSPAN7, TSPYL4, TSSK4, TSSK6, TTC21A, TTC36, TTK, TTLL3, TUBA4A, TUBAL3, TUBB, TUBG1, TWIST1, TXK, TXN2, TYMS, TYW1B, TYW5, UBA2, UBAC1, UBAC2, UBE2C, UBE2T, UBL4A, UBN1, UBQLN1, UBR7, UBTD2, UCHL5, UGGT1, UGP2, UGT3A2, ULK1, UNKL, UQCRB, UQCRH, UROS, USHBP1, USP1, USP10, USP14, USP20, USP25, USP3, USP35, USP39, USP42, USP44, USP54, USP9Y, UTP3, UTY, VAMP1, VANGL1, VAT1, VBP1, VCAN, VCL, VIRMA, VMAC, VNN2, VRK1, VRK2, VSIG10, VSIG2, VTA1, VTI1B, VWA2, VWA5A, VWA7, VWDE, WASF3, WASHC5, WBP11, WBP2NL, WDFY1, WDHD1, WDR12, WDR13, WDR19, WDR27, WDR5B, WDR62, WDR7, WDR73, WDR76, WDR86, WEE1, WFIKKN1, WFS1, WSB1, WT1, WWC3, XG, XIRP1, XPA, XPO6, XPO7, XRCC5, XRCC6, XYLB, XYLT2, YARS1, YBX1, YOD1, YWHAH, YY1, ZBED5, ZBTB2, ZBTB22, ZBTB39, ZBTB4, ZBTB48, ZBTB7C, ZCCHC14, ZCCHC18, ZCCHC24, ZDHHC1, ZDHHC2, ZDHHC21, ZDHHC5, ZDHHC8, ZEB1, ZEB2, ZFAND2B, ZFP91, ZFPM2, ZFR, ZFX, ZFY, ZHX3, ZKSCAN3, ZMAT1, ZMIZ2, ZMYM2, ZNF107, ZNF138, ZNF140, ZNF18, ZNF19, ZNF212, ZNF219, ZNF254, ZNF26, ZNF3, ZNF30, ZNF318, ZNF324, ZNF33A, ZNF367, ZNF395, ZNF425, ZNF431, ZNF44, ZNF443, ZNF445, ZNF446, ZNF493, ZNF497, ZNF500, ZNF506, ZNF554, ZNF565, ZNF575, ZNF580, ZNF589, ZNF607, ZNF609, ZNF629, ZNF648, ZNF655, ZNF680, ZNF688, ZNF70, ZNF704, ZNF709, ZNF737, ZNF74, ZNF764, ZNF784, ZNF785, ZNF786, ZNF789, ZNF804A, ZNF823, ZNF837, ZNF853, ZNF875, ZNHIT1, ZRSR2, ZSCAN18, ZSCAN21, ZSCAN23, ZSCAN25, ZSWIM4, ZSWIM7, ZW10, ZWILCH, ZWINT, ZXDC

Column: 13293_2024_607_MOESM4_ESM.xlsx-MESO-gene
Genes (7): ACTR3B, APOO, CA11, CD274, ITGB3BP, RHBDD2, ST3GAL3
